Source: Rummagene, which extracts columns of genes from supplementary tables. Genes are given as human symbols even where the study used another organism, and not in the table's order.

Genes (24): ARID2, ALK, ABL1, BAP1, CCND1, AXL, BCL2L11, BRAF, BRCA1, CHEK2, CRKL, ATM, AKT2, BRCA2, CDKN2A, AKT1, CDK4, ACTN4, AXIN1, CD274, APC, BARD1, AKT3, ARID1A
Column: TCA-12-631-s001.docx-0-Mutation_and_copy_number_alterations_for_all_exons
Caption: TAS‐121 therapy as previously described. 28 , 29 Sequenced genes are summarized in Table **S1**  Appendix S1 Supporting information  Click here for additional data file

Genes (24): IGF1R, FGFR3, FBXW7, FGFR4, ENO1, FGFR2, CUL3, DDR2, IDH2, EGFR, IGF2, FLT3, EZH2, ESR1, HRAS, EP300, GNAS, IDH1, FGFR1, ERBB2, ERBB4, CREBBP, CTNNB1, ERBB3
Column: TCA-12-631-s001.docx-0-Mutation_and_copy_number_alterations_for_all_exons_1
Caption: TAS‐121 therapy as previously described. 28 , 29 Sequenced genes are summarized in Table **S1**  Appendix S1 Supporting information  Click here for additional data file

Genes (24): KIT, JAK3, MAP2K1, MAP2K4, MYCN, KEAP1, NRG1, NRAS, MYC, JAK2, KRAS, NOTCH2, JAK1, MET, MDM4, IL7R, NFE2L2, MDM2, NOTCH3, NOTCH1, MTOR, MAP3K4, NF1, MAP3K1
Column: TCA-12-631-s001.docx-0-Mutation_and_copy_number_alterations_for_all_exons_2
Caption: TAS‐121 therapy as previously described. 28 , 29 Sequenced genes are summarized in Table **S1**  Appendix S1 Supporting information  Click here for additional data file

Genes (24): SETD2, NTRK1, NT5C2, PTCH1, ROCK2, PDGFRB, PTEN, PIK3R1, SETBP1, PALB2, RAC1, PRKCI, RHOA, RAF1, PBRM1, PIK3CA, RAC2, RB1, ROCK1, ROS1, RET, PIK3R2, PDGFRA, RAD51C
Column: TCA-12-631-s001.docx-0-Mutation_and_copy_number_alterations_for_all_exons_3
Caption: TAS‐121 therapy as previously described. 28 , 29 Sequenced genes are summarized in Table **S1**  Appendix S1 Supporting information  Click here for additional data file

Genes (8): SMAD4, STAT3, VHL, SMO, STK11, SMARCA4, TSC1, TP53
Column: TCA-12-631-s001.docx-0-Mutation_and_copy_number_alterations_for_all_exons_4
Caption: TAS‐121 therapy as previously described. 28 , 29 Sequenced genes are summarized in Table **S1**  Appendix S1 Supporting information  Click here for additional data file

Genes (16): AXL, AKT3, ERBB4, BRAF, NTRK1, NRG1, RET, FGFR1, ALK, FGFR3, EGFR, NOTCH1, PDGFRA, RAF1, FGFR2, ROS1
Column: TCA-12-631-s001.docx-0-Fusion
Caption: TAS‐121 therapy as previously described. 28 , 29 Sequenced genes are summarized in Table **S1**  Appendix S1 Supporting information  Click here for additional data file

Paper: PMC7919131
